Gene lists read by software from the paper's tables and supplementary files (Rummagene). Names were converted to human gene symbols, whatever the organism studied; row order is not kept.

Genes (8): A4GALT, ADK, ASAH1, FLVCR1, NEUROG1, PC, PRRT2, TEAD1
Column: gels-11-00997.nxml-Table_3-Unnamed_0; gels-11-00997.nxml-Table_4-Unnamed_0

Paper: PMC12732674
